Paper: PMC7450478 (part 2 of 2)
Source: Rummagene, which extracts columns of genes from supplementary tables. Genes are given as human symbols even where the study used another organism, and not in the table's order.

Column: aaz2978_Table_S1.xlsx-NPC_marker_genes-gene_name; aaz2978_Table_S2.xlsx-vRG_marker_genes-gene_name
Caption: aaz2978_Table_S1.xlsx
Genes (127): ABHD3, LEF1, PENK, SPC25, HES6, TRIL, CST3, UBE2T, CD9, CLU, GRM3, NRG1, CORO1C, BRINP3, PPP1R17, HIF3A, FGGY, MT3, FAM181A, ANGPTL1, RAB31, ROR2, RSPO3, FAM107A, GATM, MSRB3, NHERF1, SLIT2, LIPG, STOX1, RNASEH2B, ATP1A2, PMP22, AMBN, SOX3, HES4, CDC42EP1, ANXA2, MOXD1, DMRTA1, EFHD1, NEUROG1, TFPI, ECEL1, DBI, DMRT3, HBE1, GPM6B, FAM111B, ASCL1, RHOC, CNR1, RRM2, CCN1, OAT, NPY, LRRC17, CDO1, MFNG, TKTL1, NDRG2, ITM2C, GPX3, ETV5, IQGAP2, DOK5, FABP5, EEPD1, TNC, BMP7, LIX1, POU3F2, LRRN1, IFI6, HEY2, TMEM158, DDIT4, FBXO32, NEUROD4, LITAF, TAGLN2, PON2, EFNA4, BCAN, SCRG1, ATP1B2, LIMA1, TPM2, CNFN, HMGA2, LRRTM3, TMEM132B, CRABP2, GNG12, CCN2, INSM1, FABP7, PDPN, HNMT, TRIM9, GFAP, PDGFD, HTRA1, CD82, SLC1A3, CCNE2, MLC1, CCND1, DSG3, F3, SAT1, GADD45G, EOMES, PTN, SMOC1, EMX2, TCIM, ESCO2, ETV1, HOPX, MT2A, SSTR2, LGALS1, ENKUR, LGALS3, LRRC3B, GNG11

Column: aaz2978_Table_S1.xlsx-human-mouse_diff_genes-gene_name
Caption: aaz2978_Table_S1.xlsx
Genes (399): PNMA8B, KIF15, ROCK2, NRN1, CAMK2N2, LMO1, STMN4, MPDZ, CDCA8, TUBA1B, ATP2B2, ELAVL2, CHGA, SPRY1, DDIT4, CEP55, CADM1, HEBP2, BEND6, PTN, FCHO2, CKS2, GSTM5, CCNE2, EMP2, MIMS2, NHLH1, SPC24, IFT74, SPARC, CBLL1, CEP70, CLU, TROAP, KIF22, RORB, CENPW, HES5, UNC5D, STMN3, PLK4, STON2, SRM, LGALS1, RBM28, CPLX2, CXCL14, PLK2, ANK2, CENPF, CENPQ, MLLT11, SKP2, RPL26, YAP1, ALDOA, CD82, SEPTIN3, SERPING1, COX20, TFAP2C, CPLX1, GOLIM4, NUAK1, NIN, DLL1, WNT7B, EOMES, IGSF3, EZR, CALY, CCNA1, NDN, PCDHGA9, COL1A2, GRB10, EDNRB, TUBB4B, FAM171B, ELMOD1, ALCAM, MFAP2, PRC1, TUBB6, RAC3, KIF26A, H1-0, ANP32E, PSMC3IP, HSPA12A, CYRIA, PEG10, CASP8AP2, L2HGDH, CDH8, MCM2, CACNA1E, SSTR2, ZBTB38, PLCE1, HES1, SERPINI1, THRA, ANKRD11, ADCY1, CKS1B, METTL21A, KIF11, TMEM91, RRM2, DUT, TPX2, ISLR2, NOP14, KCNQ3, PCDHA2, APOE, DEK, RBP1, REXO1, FBXO5, SYNE1, SLA, KPNA2, LPL, NCAPG, GPR85, CLMP, PHLDA1, FBXW7, POU3F2, KBTBD11, MID1IP1, SEZ6, BRI3BP, PIK3R1, PPP1R17, PRKCB, HS3ST4, PLPP3, MAGI1, ICA1L, MYO5A, TNIK, NTM, SLC17A6, PBK, AIF1, SFRP1, ERC2, APOLD1, HMGN2, MAD2L1, TFRC, MAGT1, SOCS2, BUB1B, SOX2, PCP4, TRMT10A, EME1, NRP1, MFAP4, ABCD2, MNS1, FGF12, NRXN2, PRKCE, PPP1R14C, INCENP, MEF2C, CACNG8, CADPS, SCN3A, DNMT3A, FOXP1, GNG2, TYMS, HMGCS1, KIF21B, HSPA5, ATP2B1, NEFM, IFITM3, GNAQ, TTC28, CTC1, NEFL, SMARCA2, POU3F1, MYO10, PAM, CALB2, MYO6, HIVEP2, MAPT, GNAI1, CCNB2, SSBP3, NDRG2, NUF2, CPE, DUSP23, MCM6, ITM2A, METRN, MIS18BP1, CADM2, BLM, UBE2T, CRABP1, CDCA3, SRRM3, ASPM, RFC3, CELF4, SPTBN1, LDHA, CDK1, DLX1, RGCC, GRIN2B, LMO4, VIM, GNAO1, CITED2, GPX3, NUSAP1, INA, RALGPS2, CXCL12, CNIH2, NDE1, SEMA4G, MAP1A, RAN, NINL, H2BC9, PCNT, ELAVL4, PDZRN3, RRM1, CKAP2L, APC, NRCAM, DNAJC9, H1-3, AURKB, TEX9, KCTD12, ACTN2, DPY19L1, CDKN1C, SHISA9, SOX9, TCF4, NEGR1, RPRM, DNMT1, SPOCK1, KIF18A, GRIA2, GINS2, SHC3, CKAP2, SYT1, TIMP1, HOOK1, PHACTR1, TBR1, CYB5D2, DNER, CHD3, SPDL1, CNTN2, GLRA2, ST8SIA3, CCDC34, BRINP2, POLA2, OMA1, FOXK1, TSPO, EPHA5, H4C3, MPPED1, TAGLN2, FGFBP3, SOX21, CBLN2, CCNA2, MGLL, PARD3, SLIT2, SOBP, EGR1, AHI1, CENPE, NCAPH, RPS27L, BTBD17, PAICS, ROBO1, RNF149, RWDD3, ASCL1, PLXNA2, CHD7, BRCA1, PRNP, BAZ1B, DST, FOXP2, CREB5, PAK3, DUSP4, BUB1, CRABP2, NFE2L3, SMC2, POLR2M, RPS2, CDH13, RRBP1, SMC4, CLDN5, TOX3, PENK, BIN1, RSPO3, BCL11B, DIP2A, RND2, HS6ST2, TENM2, DLX2, LRFN5, LRRN3, COL1A1, AUTS2, ARL6IP1, FEZF2, IGF2BP1, ITGB8, SAT1, TIPIN, RACGAP1, ZFP36L1, H1-1, CXCR4, MYCBP2, H2AC16, ASRGL1, TACC3, NEUROG2, EPHB6, TUBB2A, NETO2, CCN2, H2AX, SPARCL1, AKAP9, PTTG1, WFDC2, DCLK1, CCDC136, CHAF1A, NPY, R3HDM1, HMGB2, MRPL24, GMNN, NCOA1, GLRX2, UBE2S, PCNA, PCDH19, B3GAT1, RAD50, IER5, IGFBP2, SOX5, SHISA2, ID4, CCND1, CENPN, SCHIP1, TOP2A, ATAD2, TTC4, DPYSL3, MAP9, DLL3, RFC1, MYT1, DAB1, TUBB3, RABGAP1L, CENPA

Column: aaz2978_Table_S2.xlsx-Oligo_lineage_genes-gene_name
Caption: aaz2978_Table_S2.xlsx
Genes (2288): WIPI1, SNTG1, BAALC, TMEM106C, ST18, GCK, FHAD1, CBR3, DSN1, CAPS, NDC80, CDK2, CFAP276, FDXR, MPG, TM7SF2, UNG, SSTR2, TRPS1, NCAPG2, DAPK2, LIMS2, GAS2L1, ICOSLG, HOXA2, RPS27, SPSB1, ANKRD18A, H1-0, BRINP3, ROPN1, SPECC1, FAT3, ARC, CHAD, KLHL32, PKP4, C11orf71, GNG11, H1-5, SOX4, CENPU, TRIM9, PYGO1, FIBIN, UST, RCC1, STEAP1, CCP110, AHR, RECQL4, RICTOR, MAB21L2, S100B, PMP2, SDAD1, HEY2, ID3, CDT1, NMNAT3, SCPEP1, SLC38A2, ELOVL2, RNF180, PON3, SMIM10, HMGA1, SNX9, PDE4B, CMTM8, CSRP1, DYNC2I2, SEPTIN11, H2AC20, DAB1, DPP4, OTUD7B, FBLN2, FYN, CKAP2, LGI3, SUV39H1, SWSAP1, TRIM2, GTF2IRD2, PURG, SHISA7, CHST15, STXBP5, MCM8, GEN1, NFASC, PPP1R14A, SNX32, KIF14, LRRTM1, CSRP2, HHIP, SELENOT, VSNL1, UNC79, MYO10, PKD1L1, AFAP1L2, UNC80, OLFML2B, HS1BP3, FOXJ1, DUSP4, RFX4, CDCA2, ERLN, MASP1, TCF19, NEMP1, PEG10, IGSF21, ACE, ANGPTL2, NKAIN1, H1-1, ZNF732, CENPH, RAB21, SPARC, DIXDC1, DHX16, MAD2L1, LHCGR, CCNI2, HRK, TNFAIP8, TP53I13, MKI67, PLCB1, MOXD1, GRHL1, SMAD2, PABPC5, BACE1, SCN2A, ANXA5, NEB, GINS3, HERC3, PTK2, PLPP4, TMEM176B, PPP1R3D, ZNF703, LGALS1, FLNB, UNC5B, PGRMC1, BORCS6, WLS, KNTC1, CLMB, MTCL2, SGO1, ACSS1, CALCRL, PTS, SLC6A13, DACH1, CENPF, CCDC88B, LMTK1, CCDC89, FRMD4A, FCRLA, RNF187, CA12, TMEM65, OLFM1, DPF1, GPR37, NRIP3, PSME1, HEY1, SLF1, ZNF695, DHRS1, CYP27C1, ROGDI, TRAIP, PIF1, RACGAP1, SACK1D, TACC2, GLRA3, SNCAIP, RASGEF1B, BTG1, AMOTL2, BHLHE22, NOL4L, ZNF136, HEYL, PTPRT, NUDT10, CTSV, CLDN11, EZH2, GYG2, TMPRSS5, FOXN4, HSPB1, SLAIN1, ARHGAP1, C4orf33, TFPI, SLF2, P2RX7, RTN1, DHCR24, ATP1B2, FAN1, TMEM132B, SLC43A3, INSIG1, ROBO2, C3orf70, BTG3, SLC4A4, INAFM1, ATP5MGL, PLCH1, PAPSS1, TGIF2, FAM229A, LDAF1, RALYL, LIX1, LPAR1, INSYN2A, MAP3K20, NALF1, PIDD1, ITPKA, KIF13A, APCDD1, ECT2, MYRF, CAPG, CLCN5, SCG5, CDK11A, EYA1, NUDT14, FEZ1, PRRX1, MEGF11, EPHA2, SF3B3, PCDH11Y, TNC, ERCC6L, PHF19, DDO, ERBB3, AGO4, TMEM64, CDCA5, GGH, H3C7, PCDH7, NXPH1, DOCK10, MAOB, IQGAP2, GJB1, TCTA, OXSM, NID2, DPP6, LMO4, HROB, GSTM4, GAS1, FAM20C, CFAP299, TECR, GINS2, TNR, FIS1, CPLX2, C20orf204, PLPP3, COL9A2, ARMC5, RGS20, PARP1, MLF1, AMZ1, CHRM3, SIAH3, PDLIM1, NAP1L3, HSPA4L, CMTM5, AMOTL1, PLEKHA6, KDM7A, CSPP1, NEK2, BMPER, KANK2, PIPOX, THEM4, STON2, ATCAY, ARHGAP11B, CCDC50, IL13RA2, CD36, GNAI1, SHISA4, TF, APBB1, LITAF, KNSTRN, CLMN, CDKL2, SYNDIG1, C16orf95, TUBB4B, PALMD, DIRAS2, MT1F, ATP1B1, ZNF114, SHISA2, C16orf46, LIMK1, CCNA2, TGIF1, IFI27L1, ELOVL1, H2BC17, TROAP, SKA3, CAMSAP2, CNTN6, TPPP, TMEM268, CADM1, TTN, HELLS, H2AC17, CCDC159, TRIM67, PLA2G5, CNDP1, PLAAT1, FBN3, PLIN3, RFX2, SCN1A, FOLR1, TRIP13, NRSN1, HERC1, PM20D1, H4C3, AQP6, TSPAN6, RPH3A, TPRG1L, SPMIP6, OTX1, PRRG2, C9orf85, NKAIN3, ENPP5, DEPDC1B, LSS, PRIMA1, SPATA24, FBXO2, SP5, NELL1, RGS6, LTB, EPN2, MTSS1, GRIN2D, MFSD1, TGFA, DCT, TMEM235, STAMBP, SNRK, SPNS2, PRRG1, IGF2BP1, MORN5, FABP7, RDM1, SDC1, SAMD9, RAPGEF4, GARIN5A, PHGDH, HBB, APPL2, C2orf80, HMGB1, NHLRC2, ZWILCH, NDRG1, RNF150, MAN2A1, SGCD, MFSD2A, ALPL, TSHZ1, PIP4K2A, IRX2, SYNJ2, PHYHIPL, GPC4, WNT10B, KCNIP1, SPRY2, POLD3, BACE2, RIPOR2, ZNF551, ATP1A1, WFDC2, CHST6, TMCC3, SPRING1, KLHDC9, FIP1L1, DYDC2, PLAT, GALR1, MCM3, INTU, LIMD1, NT5C3B, SCFD2, C3orf62, PXDC1, PLXNB3, TRMT10A, C8orf48, NCOA7, EXOSC8, MBP, LMBR1, CMTM3, RRM2, ARID3A, ACSBG1, FOXG1, ATP6V0A1, SLC22A6, CLVS1, PCP4, ZNF516, CCDC150, APOD, CFAP95, CABLES1, TMEM121B, CKAP2L, LRATD1, PIP5K1B, TEAD1, LAMB2, PPP1R3G, CLXN, BTBD17, HOXC4, ZWINT, AGAP1, IPO13, REEP6, MSMO1, FAM178B, CNTLN, PAMR1, CLEC12A, METTL8, LRIG1, KCNE5, TPPP3, APOLD1, SLC25A13, SEPTIN8, ECE1, RXRG, FAM124A, CHADL, RNASE4, CDK18, RIT2, FAM89A, TFDP2, HRH1, MID1, TUBB3, ATG2A, ANKUB1, EEPD1, TEKT4, KIAA0930, H2AC4, SNAP25, GAS6, HOPX, DACH2, CPM, PTPN14, FAM181A, RPA3, MYO18A, EXTL1, CLGN, PFN2, SLC16A14, GAS7, KCNS3, TALDO1, HTR2A, PCDH11X, EMX2, DNAJC28, POF1B, ZNF536, ASPA, KLHL1, B3GNT7, NCAPD3, TIMP2, NGB, ATL1, ARHGEF7, ST3GAL5, THAP8, KIF20B, NPNT, TSPOAP1, CHEK1, MCM5, ST6GALNAC3, CENPN, SETD9, MIB2, HAUS4, ELP6, GRM5, GTPBP1, HES1, CDCA4, PTGFRN, FHL2, ACLY, PKMYT1, NRN1L, CEP85L, RAB15, ACOT7, CYB5R2, MCM7, PPP1R12B, EHD3, MFGE8, RGS11, FA2H, CPAP, TNS2, NPTN, TNFRSF11B, WSCD1, APLP1, SYMPK, RHOBTB3, EHD4, FBXO27, TRIM21, ACAT2, MVB12B, UBE2Q1, TXNDC11, RBMS1, PDPN, TSTD1, TMEM179B, ETV5, ZFP90, C16orf86, HIRIP3, OLIG1, NPC1, GJC2, CORO6, RAD54L, TMEM98, C17orf67, PPFIBP2, MAP4K5, AURKB, CALCOCO1, CYP27A1, BRINP1, HMGN1, ACSF2, SLC9B1, BDH2, DBP, NUCKS1, CDKN3, KCNAB2, CLIC1, PDZD2, SLC13A3, CCNB3, ITM2C, KLHL21, NFAT5, DCTPP1, MMS22L, ITGA2, IL33, ATP2B2, FXYD6, SUSD4, ASPDH, EGFR, MYH14, KIAA2012, NUP210L, PNOC, CADPS, RPS6KL1, CHGA, TTPAL, HIF3A, KRT79, GPC3, CILK1, SERTAD4, MYO5C, SHKBP1, LRRK2, KRR1, MPP1, CYYR1, MEST, NR0B1, LAMA5, FAM216B, NPPA, PLOD3, CABYR, PCGF5, SLN, GABPB2, CRH, MMAB, DNMT1, CYLD, MATN2, ZKSCAN4, ZNF134, AVPI1, LANCL2, GRIK1, PHACTR3, AK1, GRM7, COL14A1, SFRP1, FAM222A, PCNX2, DCLK2, E2F2, CERS2, SORCS3, SLC35F1, ANP32B, ARMC3, LAMP2, RAB11FIP2, DBX2, GAP43, CD81, PTPRO, CDK1, EXO1, PHF21B, TBC1D25, GOT1, H2AX, PKIA, SHCBP1, UNC5C, FGFR2, SLIT2, CCDC18, PLPPR1, MC1R, ESCO2, CPPED1, LDHD, STYXL1, FADS1, MYLK, PAG1, ZNF804A, WFDC3, ARHGAP42, GABRG2, HLA-B, SELENBP1, FAM111A, RASGRP3, CDR2L, MNS1, PLS3, CACNG3, KIF2C, KSR2, HS2ST1, LRRC4C, ZFAND5, DUT, REC8, CREM, CATSPERD, DYNLRB2, NCALD, RBP1, CD63, LRRC46, EDNRB, PAK6, MYT1, SPATA9, BRCA1, ADA, TAGLN2, ORC2, EGLN3, PDZRN4, ETV4, BIRC5, NRP2, JUN, TTLL7, CLN8, SMC4, KCNIP3, SHROOM4, SNRPN, LRRC10B, ZNF195, SVIP, LYN, FRMD5, CHAC2, PELI1, TFEB, ZFR2, PLA2G4C, DKK1, FAM133A, KCNA2, UBAC1, HMGN2, PIMREG, KY, PNPLA3, RNF13, FNDC5, UNKL, PLPPR4, ADCK2, SPRED2, FYB1, RALGDS, ZSCAN9, TM4SF1, PTPN5, CTSK, HID1, RNF149, DHCR7, GNG12, PBLD, NTNG1, TTC9B, MTMR7, TMSB4X, KCNA6, PTGIS, HES7, ZNF667, SPOCK2, TTYH2, IKBIP, CRB1, CELF4, ROR1, DEPDC1, ZNF547, EPCIP, NKX6-2, PLP1, PDE3B, PLPP2, TM2D1, UGDH, ZSWIM3, ROPN1L, PRKAR1B, BARD1, ADGRE5, SDC4, CEP85, COL21A1, ENOX1, RNF122, DENND4C, DDT, ARHGAP31, SLC13A5, UCHL1, CHEK2, ERICH3, CENPA, RGS9, ENDOD1, CCNB2, SEMA5B, ARK2C, KRTAP17-1, CCDC80, SUSD5, CASK, IER2, TEKT1, PHLDA1, CLEC14A, ATP6V1E2, RIBC2, ZDHHC1, S100A10, EVI2B, FAM167A, PRDX1, RETREG1, CCDC51, LHPP, ME1, RYBP, CNN3, HTATIP2, CERS4, EPB41L3, RGS16, TMEM151A, SEC11C, DOCK7, ARFGEF1, GABRA3, NKAIN2, SOX9, ESPL1, ATP13A4, MMP2, LNX1, DYNLT2B, WIF1, KCNK1, TRAM1L1, ZCCHC17, PAIP2B, SLCO4A1, CCN1, ABLIM2, RBBP8, SERPINE2, RTN4, EBPL, NMU, PTPN11, BAZ2B, CNGB1, PRR18, MSH2, LAMP5, DOP1A, PTPDC1, FOS, C2orf42, H2BC21, RNF19A, SLC2A6, CEP128, IFIT1, E2F8, ZNF583, CENPE, XRCC2, AKAP7, DHFR, COL9A1, FGF12, CXCL12, ETV1, RDX, MGA, MAL, SORBS2, ZNF541, AK4, MTCH2, PLD6, TLK1, BTBD8, ZC3H18, SPAG17, S1PR1, SCAMP1, LZTS3, RINL, SHISA6, QPRT, CA2, FGFR1, SAMD9L, UQCC5, TMEM100, RFC2, HSPA6, LRRIQ3, EEIG1, NOVA1, SEMA5A, SNPH, PTPN3, TXNIP, SLC18B1, THY1, TRPC4, KLHL36, GLIPR2, GLTP, PCDH15, MOG, THAP6, HOXD1, MIA2, NHLH1, VGLL4, ENPP6, MOBP, AUNIP, KAT7, CDCA7, CCNE2, C14orf132, POLQ, UACA, PLTP, SPEF2, PIERCE1, HIPK2, ARX, LY6H, SEMA4B, ANKRD46, ADAP1, SF3A1, UTRN, C7orf57, RAB3IP, KIFC1, SMIM18, UBXN10, MLC1, GIPC1, CTNNAL1, EBP, CA14, CAMSAP3, NEDD9, ST6GAL2, DDX39A, PCNA, SOX10, SAMD4A, KIF4A, RLBP1, TJAP1, ATP7B, VPS8, CDC45, LRRC17, HOXD3, USP24, LCLAT1, SGTA, AXL, MPZL1, DDX60, H2AC14, SPRY1, SH3BGRL2, ATAD5, DUSP22, MMP15, NIPAL4, KLHDC1, MPV17L2, COL20A1, IRX1, INA, PGBD1, ZNF366, ASF1B, ARPP21, DMRT2, EFNB1, SYN1, ZNF132, TACC3, PDLIM4, TUBB, ASCL1, SHMT1, DRC12, C12orf76, NPC2, GPD1, SRRM3, CFAP20, LIN7A, KRT222, UBE2T, FBXL7, C1R, FZD7, UBAP1L, CDH20, LTBP1, WDR76, SCARB2, TMEM125, CCND2, SLC1A3, STRN, FAM185A, GTF2IRD1, PDE6B, POU3F2, NES, PXK, GPR17, PDLIM7, HSPB3, RAMP3, BMP4, HIP1, ADORA2B, ARL2BP, CFAP52, DLEU7, HSPB8, CLSPN, PDGFRA, ZEB1, CLIP2, CLDN10, DDAH1, NFATC4, SIL1, NRXN3, RGCC, HMGCS1, PGAP4, PCSK6, KLF9, BRCA2, TMEM17, EPB41L1, SYNE2, TMC7, ABHD2, CCSER2, MB21D2, ANKRD40, MXD3, ADAMTS3, NUP42, TLCD4, PLEKHH2, GPC5, ELF2, STYX, PBXIP1, KCNS1, ADAMTS4, ACTL6B, ZNRF3, MAP3K19, TIMP1, FHOD3, ABHD5, GPATCH1, RND2, RPL39L, RHEB, HCFC1R1, PLK1, SYT4, HEPACAM, FBLL1, PTGDS, TLCD3A, KCNIP4, DPF3, PITPNA, CES4A, P2RY1, BUB1, PRC1, EGR1, TUBA1B, SH2D4A, PLEKHO2, NASP, FDFT1, DGCR2, TMEM123, TMEM196, NTN1, F3, CSPG5, TSHZ2, SLC17A6, NOS1AP, MEF2D, C1QTNF2, CRIP1, FAM81B, IMPA2, OTUB2, ANKRD35, SORD, DYNC2I1, TOP2A, NUF2, CFAP53, IDI1, SERINC5, FAM107B, NWD2, HMX1, CCDC191, POLR1B, SAMD12, CACNB2, LHFPL6, SCRG1, PDGFD, PECAM1, C5orf34, RGS2, TMEM53, IL17RB, WNT7A, KNL1, H2AZ1, APLNR, CYP51A1, TEDC2, STX3, BCAR1, SBDS, CST3, B2M, ARMC6, SEMA6D, BLVRB, GDPD1, CEBPD, BBOX1, PLCH2, ACHE, CENPC, NALCN, ANXA11, ATP2B4, GNG3, DLK2, VSTM2B, FAS, GFRA1, ZDHHC9, NADK2, TIMP3, DPP10, SPSB4, CPNE5, CNTN2, SLC6A11, PHACTR2, SETBP1, STK10, GAL3ST4, DOCK6, EME1, MFSD8, GOLIM4, SLC16A10, TXLNB, PAQR6, NSD1, UBTD1, KDM6B, PPP1R42, NECTIN1, EPB41L4B, TMCC2, VWA1, INAVA, DDIAS, ROM1, ANK3, FARP1, GRM3, HSD17B14, LKAAEAR1, ZGRF1, PLD1, PCBP3, TNFRSF19, ANGPT2, PPT2, XYLT1, TUBB4A, BAMBI, RIC3, LRP4, FAIM2, ERMAP, CENPM, STPG1, RAB34, KLHL27, RANBP17, PLK4, SLC2A4RG, SP110, GRM6, CXADR, TSC22D4, CENPW, NTRK3, FBXO41, CIMAP3, MAP1LC3A, KPNA2, CINP, FAM216A, TMEM38A, KLHL30, NMNAT2, CPNE8, SLC44A1, TANC1, PTPN1, AKAP14, B4GALT4, GNB5, VRK1, RBL1, POC1A, CRY2, LSR, PLEKHH1, BTN3A2, UBE2C, PRDX3, PTPRE, ADAM33, MVD, SNX22, ATG2B, BMPR1B, ASPM, TRAF3IP2, MAPK4, GSTM5, RIMS2, WDR62, TNFRSF1A, POU2AF3, NEFM, TMEM59, ENPP2, TSPAN15, DIO2, TENM1, NOD1, USP9Y, NFIX, MAP3K1, KIF11, HDAC11, CLEC16A, FAM177A1, CISD3, LIG1, NEIL3, TMTC4, MPHOSPH9, GOLGA7B, KIF23, CASP6, ABCB5, SERPINH1, FGF14, RAB40B, KCNH2, NUSAP1, SPATA4, NHLRC1, ACYP1, SHANK3, NXT2, SCML4, GPR22, SYT9, RNASE1, DTNA, MYO7B, PON2, UHRF1, MCM4, ATP1A2, PSMB8, ADGRB1, SEMA4D, ZEB2, ASAP1, SCG3, PMP22, TSHZ3, DONSON, GPR62, SPTBN5, RFC4, PHF23, ACYP2, RRBP1, SMURF1, CSPG4, DLGAP1, SFRP2, DLGAP5, RNF26, TEAD2, NKAPL, CAMK1, PCDHGA5, TMEM51, MRS2, FTCDNL1, KLF3, SPC25, IFITM3, ARL2, ZNF365, MYO5A, ZBTB20, FANCD2, GTSE1, BOK, SPDL1, HES5, E2F3, SPRY4, H3C12, LCOR, DBI, PCSK1N, S100A13, FJX1, RNF125, BPNT2, XRCC3, C1orf21, RABGGTA, FKTN, TMEM35A, ITGB3BP, SYT6, MGARP, MRC2, MIPOL1, PARD6B, AREL1, G0S2, CACNA1B, SCD, RAB33A, HGF, GDPD5, ADAM29, SYPL1, DGKI, NLGN2, LHX2, CYB5D2, C19orf73, GUCA1A, H1-4, PATJ, RAD51, SLC8A2, CARTPT, SMYD3, RNF175, REV3L, RRAS, WASF1, BEST1, RBAK, NUP88, APBA1, H2AC16, TMEM45A, LUZP2, GARIN1A, LRMDA, INHBB, CEP135, HR, MAPK8IP1, NGFR, PBK, GPD1L, MMP16, GAL3ST1, CADM2, NDUFB2, PRKD2, IGF1R, ANKRD44, PDCL3, AAMDC, ENKUR, PLPP7, ENPP4, SPAG6, HMGN5, PSRC1, PROM1, AGMO, MAP1A, SPOCK3, CARNS1, NOTCH2, DLG1, EED, ZFP36L1, PLAAT3, TIMELESS, GLI3, VXN, NCAPH2, HAUS2, PRKG2, RDH11, ATP13A2, IGFBP2, TTK, PACRG, ADGRB3, ATP6V0A2, SAC3D1, SCARB1, GJA1, PALD1, TMEM108, ANKS1B, IL1RAPL1, MSN, LHFPL3, NSDHL, KPTN, DERL3, ZFYVE9, PIM3, EXOC6, MCM6, PEAK1, PDE7B, LAMA4, GNG5, LMF1, DLX6, GALNT15, ATP6V0A4, CXCR4, LGALS3, VWA5B2, SEPTIN10, HEXD, SRI, EMP3, NEUROG1, RHOC, CD55, DRAXIN, ST6GALNAC5, CNKSR3, MEIS2, PLSCR1, LCORL, CA3, PLEKHA4, SLITRK6, FBXO5, MPP2, ID2, FAM13C, HAGHL, SRGAP2B, SMCR8, UBP1, UBL3, ZNF575, GRINA, CEP15, FBXO7, DYNLT5, PADI2, WNK3, ARMCX2, PRR11, OIP5, ZNF385D, UNC13C, CNMD, KIF18A, NEMP2, KIF20A, OFD1, CNTNAP4, SLC4A10, TAFA1, HS3ST1, CCDC144A, NAPEPLD, ARMCX1, DUSP6, PARP2, PCBD1, CRABP1, SSTR1, TNNT1, CKS2, PRPF18, GSN, DTYMK, POLD1, RIC8B, FRAS1, ASXL1, HSD17B11, EDIL3, ABCA2, IGFBP3, ZDHHC24, CHST9, ARL6IP1, BICDL1, TPD52, JPH4, FAM111B, PDE4DIP, KLRC2, HAPLN1, NSG2, DRC1, RAPGEF1, CFAP77, SRPK3, RAB9A, KLRC3, TMOD1, ACAN, CIBAR2, PRIM1, CACNG2, CDCA3, ZNF782, KIAA0586, POU3F4, FBXO4, VWA5A, DCBLD1, PTPRZ1, ZNF397, RNF24, YAP1, TSPYL2, GABRB3, SAXO4, EPB41L2, TMBIM1, MAP7, KLHL5, PPP1R16B, MT2A, CCNB1, ZNF608, ZNF649, PLCB4, CDC25C, CDC42EP2, RTKN, MTF1, HAT1, EVI2A, EML5, GUCY1A2, ZMYM5, SGO2, MYBL2, PPIF, VCAM1, CFAP90, ZNF99, TSPAN18, BLM, KHDRBS2, FDPS, SOX6, USP18, FAM120AOS, SLC8A1, TSPAN13, PIGM, ADAMTS9, VAT1L, CDK6, PODN, XPO6, GRB14, SPMIP4, SLC35D4, OMG, PPFIA4, IFITM10, BTBD16, RHOJ, C11orf97, HOOK3, EGR2, PPM1J, TECPR2, PEX5L, MIP, RAB30, TMEM97, SH3GL3, FOXM1, BEND7, SULF2, LRRFIP2, RNF144A, DHRS2, HACD1, CECR2, ACTR3C, DAP, CNP, CHD5, HMGB2, THSD1, NUDT1, TBC1D12, SHTN1, SPATA33, SLC38A5, SERPINI1, C2CD2, IFIH1, ST8SIA3, RFC3, KLHL26, LETM2, TRO, FBXO30, TOX3, CLDN1, CD82, ZNF665, ZNF701, RGR, ADRA2A, CDCA7L, BCAS1, PLCD1, CCND1, CNTN1, RAB9B, NT5E, ERICH5, CERCAM, CMC2, CDH3, KCNK2, TPM2, TUBG1, CCDC85C, KIAA0232, CDH8, MOB3B, COL16A1, SEPTIN7, PCBP4, PPEF1, TPX2, HAPLN3, IFI44, CDH10, SLITRK2, GPR162, CFAP126, SLC24A2, CFAP107, PNP, HYLS1, CXCL14, ST3GAL6, TUBB6, FST, CENPL, LYG1, MT3, ZNF793, TMEM63A, TEX30, KIF15, CDC20, SAE1, ZNF251, CIMAP1B, H2AC11, CACNA1G, UGT8, STIL, SIRT2, ITGB5, SPARCL1, PRSS23, FAH, PXMP2, KHDC1L, BIN1, NEU4, USP1, DNAJC6, ABCC8, CIMIP1, SYNPO, TENM2, CA10, ATAD2, MOV10, NRG2, GALNT6, TM7SF3, SECISBP2L, AGPS, PACS2, DEPTOR, GAS2L3, CD200, SOX15, TBL1XR1, ARFGEF3, CDH7, MEF2C, LYSMD1, SLC22A15, FEN1, FRMD4B, KCNIP2, DEPDC4, NUAK1, TGFBR3L, AK5, TNS1, ATP4B, RAB13, C21orf58, PLEKHA1, CHST11, RNASEH2A, PCSK2, WDR54, ZNF282, MAN1A2, GRIN2A, STX4, PTBP3, ZNF146, CACNA1E, NOTCH4, CD9, SCN9A, MBNL3, ELF1, KIF3A, YPEL2, SPOCK1, ZNF354C, CCDC33, CFAP97, ADARB1, RAD51AP1, FOLH1, KCND2, PLD5, TLCD1, TSPAN11, NAP1L2, BMP8A, TRIB2, FGF9, LRRC71, BUB1B, FBLN5, FAM131C, TUBA1C, C11orf87, ARHGAP6, HMGB3, SV2C, GHR, RIPOR1, AMPD3, NRXN1, STK17A, CPNE4, GMNN, DNAAF4, SLC45A3, EMP2, KIF18B, PPFIBP1, CEP152, SYTL4, TNFRSF12A, SEPTIN4, PDLIM5, LARGE1, PCDHA10, DNAH14, GINS1, ARHGEF26, CCDC146, FBXO32, CRYAB, UTP14A, F12, DPYSL2, CHMP3, SYT1, SEMA3A, ELMOD1, SMO, SPATA18, PRKD1, CLIC2, GPR37L1, TNS3, ZNF488, M6PR, DAPL1, CHGB, HOXB3, SYNGR2, VPS13A, TUBA1A, SLC6A17, EPHB1, TCF7L2, HMGCR, THSD7A, FANCI, FNTA, RSRP1, GLRB, NCAPH, AOPEP, PCDHGB6, ANK1, TMEM163, SEMA3D, MAGEH1, CAPSL, SFTPC, AFF1, HYAL3, STK3, LRP1B, MINDY3, CENPK, FLNC, EPHX3, HOATZ, GINS4, CYP7B1, RPS19, PDE9A, CCNA1, C1orf122, RAB26, AFMID, SNX10, TMT1B, DDB2, SYT10, CKB, TMEM154, CNTNAP5, INKA2, KCNMB4, NID1, ENTPD5, PLEKHG3, DNAJB1, PACS1, INCA1, SH3TC2, SMOC1, TMEM169, TK1, SNX1, ARG2, TINAGL1, RSPH1, SLC7A3, DYNLL1, GALNT13, PAQR3, AURKA, KCNV1, THEMIS2, MICALL1, SOX8, MZT2B, ZBTB24, OSBPL1A, LZTFL1, TRIM59, ZMYND10, PDGFA, FLRT3, SLC25A28, TNFRSF21, POLA2, TEX22, PRICKLE1, SMTN, SLC1A2, PLEKHB1, TMPO, ABHD17C, BORA, IGSF11, FBLN7, GGCT, SLC31A2, DEK, SLPI, MGME1, BMAL1, DTL, BIRC3, MLLT10, COL5A3, ADM, SLC16A8, CHAF1A, CSRNP3, SPC24, NXPE3, FANCA, SGPP2, REEP3, MAG, ROBO1, NUPR2, CFAP144, ARHGAP11A, ANG, ITM2A, PGM3, TAOK3, FKBPL, ORC1, KIF21A, MCM10, GPN3, SLC25A5, SPATA6, PLXNC1, RAB3C, CTXND1, ACVR1C, NFE2L2, NHSL1, NLRP14, EZR, PCOLCE2, ZFPM1, COTL1, ANO3, E2F7, ARHGEF6, ASTN2, OXSR1, MARCKSL1, FAM107A, ANAPC1, H1-3, CDKN2C, PACC1, HMMR, DNAJC9, SYNE1, SEZ6, CREB5, CTHRC1, S100A16, COL4A2, TMEM59L, ACCS, ACACA, NPY, LUZP1, NFKBIE, TMEM229B, TMEFF2, SULT1C4, ZNF473, CKMT2, MGST1, RAP2A, ADGRL2, RAD18, ASPN, RYR3, JAG1, RARRES2, ARHGAP5, CDC42SE1, TIMM44, CKMT1B, FAM131B, DNAAF1, POLH, CD59, MELK, CD22, SCRIB, MYO19, H2BC5, DNAJC16, FAM181B, CD300LG, SKA1, STON1, MAP4K4, SIRT7, PEG3, DIAPH3, MTHFD2, G6PC3, FERMT1, RYR2, HNMT, PID1, CTSO, SPEF1, URM1, NTRK2, CHST7, STXBP5L, ITPR2, LPL, FLACC1, H2BC9, KCNH7, ENTPD7, TMSB15A, KLK6, HBM, ZNF611, LSAMP, GALNT14, SLC1A1, WEE1, PRKG1, MANEA, RTKN2, VIM, ARID5A, PLLP, ZNF618, PRPF3, DLG3, AARD, ESRP1, PCLAF, FKBP5, S100A1, MDK, SDC3, DNAJC25, HJURP, FHL1, IGSF5, OPALIN, NOL3, LGR6, NRM, NDRG3, MCM2, RRAS2, SPAG5, PTTG1, GNB4, B4GALT6, C1QL1, CLU, JAM2, NCOA1, CAPN3, MND1, DIRAS3, SNX29, DGKQ, CDH13, KIF13B, VEPH1, SLC47A2, RRM1, NOVA2, ERMN, DOC2A, POU3F3, CSMD3, SLC38A1, RCAN2, ANLN, C10orf90, SASS6, ARL4A, SHROOM3, CDCA8, LYPD6, NDP, SLC11A2, CALY, AIF1L, GATM, TCIM, LGALS3BP, NDRG2, SLCO1C1, UBE2E2, EFHD2, CIP2A, ALAD, SPACDR, JMJD7, ORC6, ARHGAP10, SMC2, IMMP2L, SLC46A3, CDC6, PLCG2, ADGRG1, SLC22A3, FGF1, RITA1, CPE, MAPRE3, KIF22, LRFN5, PRKCQ, ART3, UBXN8, MIS18BP1, KIZ, HBEGF, CABIN1, HAUS7, SFRP4, OSCP1, MITF, PPIL4, NEXN, SLC7A14, ZNF521, GPR19, INO80, MAPK1IP1L, GFPT2, KANK1, GSTT1, P3H4, NIPA1, CGN, SLC25A18, POLB, APLN, SLC9A5, CCDC34, NCAPG, ZNF530, SLC12A2, GABRB2, FANCB, ONECUT2, CEP55, ABHD17A, SLC2A13, SEZ6L, CCDC152, DNM3, MTFR2, PHLDB1, SLC39A10, TOM1L1, SAT1, PAXBP1, BCHE, FABP6, ZZEF1, SGK2, NINJ2, ANO10, NOMO1, GAD1, ZNF880, TMEM130, MAP6D1, VSTM2A, OCA2, H2AZ2, S1PR5, PHF8, TMEM255A, ELAPOR2, RIPPLY2, COL28A1, SGK1, ANP32E, SH3RF3, LDB3, NCAPD2, CKS1B, DBNDD1, EPHX2, OSGIN2, RORB, C22orf15, SMARCA4, ID1, CCDC15, COMMD4, GPR18
